Gene lists read by software from the paper's tables and supplementary files (Rummagene). Names were converted to human gene symbols, whatever the organism studied; row order is not kept.

Genes (21): ACTB, CCNA2, CCNB1, CCND1, CCNE1, CDKN1A, CDKN1B, CXCL8, FOXO1, FOXO3, FZD1, IL10, LIF, MYC, NANOG, PPARG, PTCH1, RUNX2, SOX2, SOX9, VEGFA
Column: jpm-12-00018.nxml--Gene
Caption: calculation was used to normalize target gene expression to ACTB as a reference gene. **Table 1**  List of primersCCNB1CCNE1CCND1CCNA2CDKN1ACDKN1BFOXO1FOXO3VEGFALIFIL8IL10PTCH1FZD1OCT3/4SOX2NANOGMYCSOX9RUNX2PPARGACTB

Paper: PMC8778212
